Paper: PMC8452992
Source: Rummagene, which extracts columns of genes from supplementary tables. Genes are given as human symbols even where the study used another organism, and not in the table's order.

Column: fcell-09-720656.nxml--Name
Caption: al., 2019b; Reinhardt et al., 2020. In addition, many of these are MIA40/CHCHD4 substrates (**Table 1**)  IMS-located Cys-rich structural subunits of the ETC complexes and assembly factorsNDUFA8NDUFB7NDUFB10NDUFS5NDUFAF8?C9orf72UQCRH/Qcr6COX6B*/Cox12CMC1CMC2COA4/CMC3/CHCHD8COA5/Pet191COA6/C1orf31COA7COX11COX17COX19CHCHD7/Cox23SCO1SCO2
Genes (14): COX6B1, SCO2, NDUFB10, CMC1, CMC2, C9orf72, NDUFS5, COX11, NDUFB7, COX19, COA7, COX17, NDUFA8, SCO1
